Paper: PMC11002991 (part 1 of 2)
Gene lists read by software from the paper's tables and supplementary files (Rummagene). Names were converted to human gene symbols, whatever the organism studied; row order is not kept.

Column: CTM2-14-e1651-s009.xlsx-IgAN_vs_Control-Table_S8-1_The_list_of_DEGs_of_IgAN_vs_control_in_PT_cells
Genes (1683): RHOA, ADI1, TCEAL9, SLC30A1, CSNK2B, GTF2H5, RBM5, PLSCR1, LTBP3, CLDN14, SLC75A1, ZFAND5, HNRNPR, NOP56, IRX3, UBE2H, TMEM123, EP300, ERO1B, APOL6, PRMT1, CTSD, CYP1B1, LPCAT3, CCDC85B, SRSF5, MSN, PLXNB2, TXNRD1, WDR72, ACTN4, LRRC75A, UPP2, ABCF1, DCXR, AIF1L, CHMP5, RPL35, GLRX, DPP4, MYL9, SLC12A1, DCTN2, ELF1, CNP, TNFRSF11B, HSD17B11, COPS9, DHX9, MAFG, SMIM24, RNF186, GOLGA2, HNRNPD, BRAF, RNASET2, TULP3, ACADM, RAB13, PPP4C, FNBP4, CBX4, CFL1, CX3CL1, TIFA, RAB11FIP1, MGST2, SNRPG, YWHAH, FGB, IGFBP7, ABL2, NUDT16, DYNC2I1, HIPK2, DPYS, DIO1, CLDN4, ARID4B, ITPKC, HHLA2, NCOA7, NR4A1, ESF1, PCSK7, ARPC2, RPS10, PPP1R15B, RPL23, SNRNP70, PARD6B, DYNLL2, RETREG1, SERBP1, TOMM5, USP9Y, TP53BP2, H2AC6, FOXP1, NRP1, PON2, IGFBP3, HSPA1B, MRPS15, SUPT16H, ZEB2, SUB1, ITGAV, WWC1, BLVRB, ENY2, ICAM1, LGALS1, SERPINA6, SF3B2, KCNJ15, GCC2, RPL37A, TTC39B, NFAT5, SETD5, BSDC1, AKIRIN1, VAV3, ZKSCAN1, ATP5MC3, POMP, MITF, MAP4K4, TAPBP, CXCL2, AGXT2, GGH, S100A4, DDIT3, YWHAZ, TMEM14B, TSPAN1, RERG, MYLIP, PLOD2, SYNGR1, TRIM24, PHYH, BTBD7, TTC3, DNAJC7, SNX30, BNIP3, PKHD1, PDK4, AGRN, TAF7, FBP1, USP53, NFKBIZ, AMOTL2, AFP, PTPN14, KRT7, UBALD2, ZYX, SLC6A13, GLTPD2, ECHS1, SYNE2, AKAP12, EIF2AK3, NDUFS5, PCF11, PCSK1N, DNAJB4, ITGB3, ERGIC3, ITGB1, EIF4H, SERPINH1, SAT2, TAGLN2, MT1E, PODXL, ADAM9, SLC5A12, WDFY3, IFI27L2, GALNT11, EHF, TRA2B, SPEN, NDUFV3, PPP1R14B, FBXO21, SLC35F5, GHITM, TOPORS, AREG, H1-10, TTC36, MKNK2, NCOR1, HNRNPA2B1, FBXL5, ATP5PD, GNG5, ANK2, HMOX1, PHIP, ETS1, MT1H, LPGAT1, NSD3, SBNO1, PHF20L1, SLC22A5, CYTH2, SLC6A18, ARPC1B, HSPA5, HMGA1, PAPPA, RBM47, CBX6, ANPEP, RBM25, CHPT1, SAMD4B, ACSL4, FLNB, SAFB, PRAP1, P4HB, MYADM, COX11, NRDC, ANKRD11, SYNE1, MME, S100A14, SLC5A3, FAT1, KLF6, GLRX5, DLC1, LACTB, NDUFA3, NFE2L2, SRSF4, FABP1, MDM4, RPL7, ZC3H13, BCL7C, RBM39, SLTM, ATRX, RPL29, KMT2E, NUCLEOLIN, CALB1, INTS6, HECTD1, RBP4, TKT, MTLN, GLA, HIVEP1, COX7A2, MMP7, CDC37, SLC25A37, SMIM19, FTL, HNRNPA1, WASF2, DDAH1, MIOX, C12orf57, LTF, TRIM25, ATP6V0B, GBF1, RNF181, TIMM10, SERTAD3, CHD9NB, ARMCX3, KLF10, PTPRF, EEF1A1, PRPF38B, HES1, CLDN3, TUBA1B, RIPK4, RPS28, DDX3X, ALDOB, TRIM56, SF3B6, ZNF331, KHDRBS1, DSE, COBLL1, PTTG1IP, CLIC1, PPFIBP1, IDH1, SAV1, NDUFB11, FDX1, NOP58, MOCS2, TNFRSF12A, UBE2I, DNPH1, MAOB, MGAT4B, IL17RB, RTCA, BIRC3, RPL21, LGALS2, RAB11FIP3, BAG3, STIP1, C6orf62, H1-0, TFG, ASS1, SMCHD1, GSTM3, C3, IYD, MTDH, ATP1B3, XRCC6, CITED2, KDM2A, ATP6V0D1, TACSTD2, H1-2, CISD1, EIF4A3, UBTF, NDUFB4, SPTAN1, TNRC6B, QDPR, COL4A2, CAPN2, STOM, JUN, OBSL1, YME1L1, CD83, PCBP2, WAC, AHNAK, FCGRT, EIF4G1, RSRC2, PTER, BBLN, G0S2, CTTNBP2NL, CYB5R3, TMED9, MRPL41, KLF4, EIF3J, FOSL1, EIF3D, KANSL1, COXFA4, CSNK1A1, CYP4A22, OXCT1, NUAK2, XRCC5, CD81, BGN, KTN1, NDUFAB1, SETD2, GBP1, SLPI, SLC22A2, SNRK, PLEKHH2, EGFR, COX6B1, JUNB, KRTCAP2, ZFAND2A, GPD1, CLDN7, PHB1, NAP1L1, CADM1, SCD5, ROCK1, PLEKHA2, SLC43A2, RPS17, EIF4A1, FAM53C, CCL2, SMIM26, BCLAF1, IER2, EIF3A, WDR1, POLR2A, HADHB, NARF, DSP, SLC13A3, CXXC5, CYP27B1, SMARCC1, FUOM, RASGEF1B, CAST, PATJ, TRIP11, LATS2, CD164, UBE2D3, ASPDH, NDUFA2, RPL10A, BICC1, EIF1, MAPK6, LITAF, HSD17B14, GSTA2, SUCLG1, CREBBP, HNRNPH1, PFKP, RAB3IP, HLA-B, MYO9A, JAG1, GYPC, FNBP1, FARP1, S100A2, TUBB, B4GALT1, SRP9, TP53INP2, PFKFB3, NEURL3, AGPAT5, MIDEAS, REPS2, PROM1, SMIM30, ZFP36, AFDN, EIF5B, B4GALT5, C19orf53, KLF15, GOLGA4, ITM2C, KIAA0040, ASXL1, RELB, SON, SRF, GIPC2, ANP32B, CAP1, WSB1, RAN, ARHGAP29, ELF3, SPAG9, FGFR1, CREBRF, AZGP1, GDA, MT1X, GATM, TST, SDC1, OCLN, MAOA, SLC22A6, DIS3, POLR2L, GPX3, RBPMS, ZNF622, CWC15, SLC34A3, VMP1, CISD3, NOX4, KMT2B, CAT, FKBP1A, FUS, EFHD1, SRRM2, HIF1A, TMF1, CD2AP, SERPINB1, RAB32, POLR2I, NDUFC1, SLC7A13, SMARCA5, NR2F1, ARF1, PSAT1, OAT, BAZ1A, NTRK2, TIMM8B, ALDH6A1, PSMB8, SKP1, MDK, FXYD2, ALDH1A1, FKBP4, ALDH2, EWSR1, TENT5A, MLEC, ATP5MK, HSP90AB1, NDUFB3, PDGFA, SUGCT, RYBP, PPA1, PPP1R10, ATP11A, HM13, ARGLU1, SLIRP, CFDP1, CCDC12, SLC25A5, TPM3, HLA-C, CHD4, SESTD1, SPARC, CDK6, EPB41L3, CD44, STK17A, PSAP, CLDN2, RPS27L, ROMO1, LIMA1, ARIH1, HLA-DPA1, ID3, ETNK2, A1CF, C11orf96, GPATCH8, ARL6IP5, NR1H4, RPL30, COX17, AKAP17A, SLC51B, TNFRSF10D, GPR137B, BACH1, KYNU, PER2, WEE1, KAT6A, PLK2, ABCC3, LEPROT, PLK3, PPM1G, PRRC2C, ANXA4, IVNS1ABP, PLG, YBX3, RCAN1, DDX17, IFIT2, HAVCR2, KBTBD2, FAM133B, CTSH, DPEP1, JAK1, BCL2, RPL32, MARVELD3, ATP5PF, FNIP1, DYNLT3, HNMT, SLMAP, MXD1, BHLHE41, TMEM174, RRAD, UGT2B7, BHMT2, DDR1, NFKBIA, SDHD, CTNNAL1, ANP32E, RNF212B, CXCL1, ARF6, DHX36, USP36, CALR, G6PC1, GNAI2, EHHADH, TSPO, TXNIP, RAC1, RPL7L1, SDC2, HSPA1A, LOC124903372, DHRS4L2, AOC1, CD109, PIGP, ARL5B, RHOQ, TCF25, MYEF2, FAM177A1, CYB5A, OS9, SF3B5, MACC1, SPINT1, S100A13, CDH16, DDX3Y, PCK1, DUSP1, GPR160, PRDM2, IFI44L, ALDH1B1, HEBP2, GMDS, GPBP1, EZR, ANK3, CRY2, RAB3GAP2, CTXN3, COX5B, PRDX6, RPS2, MLF1, RPS27, SET, HPD, ECHDC1, SFRP1, LAMTOR5, SEMA6A, VDAC1, SLC39A8, MYCBP2, ATXN2, ANKRD46, GNAI3, BOD1L1, ETFA, KDSR, GATAD2A, AFM, ASB9, ADM, SLC1A5, CLPTM1L, CEBPB, NAMPT, ODC1, SVIL, GON4L, SF3B1, RBM26, TMEM54, HSPB1, ARID5A, NDUFB1, NFKB1, COX7A2L, FHL2, MPLKIP, TNFAIP2, CIAO2B, ZBTB20, RLF, PVR, CNN2, ECI2, SESN2, CRYM, FOS, CHD3, HLA-DPB1, NPHS1, AHCY, AVP, RBPJ, CCT5, TCP1, USP7, ZBTB16, CHCHD2, DNAJB6, DCPH1, GPATCH2L, AHCYL1, YTHDC1, BUD31, GLYAT, MET, FXR1, SPINK1, OCIAD2, HIBCH, MED13, NFKB2, ABL1, STX3, BDH2, YPEL5, CDK12, GPC4, ETFRF1, BPHL, ZNF292, GPT, NASP, WDR82, PHGDH, JMJD1C, ATP5ME, SPRING1, NFKBIE, PHLDA1, BBOX1, GGNBP2, SEMA5A, RPSA, SLC3A1, GADD45B, COX14, ANKIB1, SELENOM, WDR43, FILIP1L, TNFRSF1A, RBX1, FGFR2, IGFBP2, NET1, UBC, ARHGEF12, ARID1A, ADGRF1, CITED4, MAL, HSPH1, ZNFX1, GSTO1, DDX5, ACBD3, GDF15, HNRNPU, PIM3, USP2, HBEGF, MRPL57, MRLN, BRD2, LGALS3BP, TAF1D, ZNF22, SOD3, YWHAB, MT1G, LDLR, TINAGL1, AHI1, CTSC, LARP1B, ARPC4, PRSS23, RNF213, ACOX1, MVP, TPR, NFIL3, TLE5, REST, CA12, USP22, ACSM2A, GNAS, COBL, EPC1, TSC22D3, CSRNP1, OFD1, PTGER3, DMGDH, EEA1, BOK, MIDN, PRDX3, ZNF655, SAP18, ASPA, MAP2K3, MRPS33, COMT, DST, GCNT2, SLC4A4, SINHCAF, FUBP1, TPT1, FOXC1, ACAT1, DPY30, KIDINS220, EMP1, CDKN1A, RHPN2, CCDC50, DDC, PDZK1, LAMB1, KRT8, SNRPB, EMP3, ANKRD12, KIF5B, TOMM7, SPARCL1, TUBA1C, MYC, HNF1B, ACTN1, SLC16A10, ZC3H12A, YTHDF2, AGT, MUC1, IFITM3, CD24, RBM8A, ACMSD, LMNA, CYBA, ARID4A, IFNGR2, MID1IP1, UBE2L6, NMT1, REXO2, RAP2B, COX7B, C7, ATOX1, HKDC1, DNAJC12, CYS1, UTRN, H4C3, HNRNPC, TICAM1, ATP6V1G1, SOCS3, RPL27A, ACADSB, MSRB2, CDK2AP2, MAF, OXR1, MLLT6, IFRD1, DNAJC15, KDM6B, RB1CC1, BNIP3L, SCOC, NTN4, EVL, NMRK1, ITSN2, RBP5, NDUFA5, KAT6B, PRDX1, DYNC1LI2, DNAJA1, KPNB1, SLC25A25, RELA, AQP1, REL, GRN, HAGH, HSPD1, ENPEP, SFXN1, ACO1, PRKDC, ZNF326, TAGLN, POLR2J3, EVA1B, PTMA, CDH6, CTDSPL, KDM5B, CMBL, S100A10, INAVA, SGMS2, CTSZ, ARID5B, HSPB8, KMT2C, ZBTB7A, ADGRG1, ZNF770, ALB, IFFO2, NPC1, TRIM44, NDUFB5, RPLP2, SETX, QPRT, AHSA1, RACK1, TMEM50A, MPHOSPH8, CALML3, COX8A, DDAH2, S100A11, SF1, KGD4, SH3YL1, TLN1, TFPI2, ITGA2, HLA-DRA, FOSL2, DNAJB1, TNFRSF10B, AUH, ACOT13, CLSTN2, IFITM2, POLR2K, PTBP1, ATP5MF, TFCP2L1, UQCR10, EPHA2, PFN1, BSG, HADH, ZNF207, ASH1L, RNF19A, PHF3, BCL6, PLXNB1, ALDH3A2, APP, RAB17, JUP, PPP1R15A, WFDC2, WWTR1, PDIA3, SDCBP, STAT1, SLC44A4, PPP1CA, APOM, MRPL34, PRLR, TIMP1, ABCB1, SEC61G, PSME2, CPE, SUPT5H, PHLDB1, AEBP1, VASN, RPL8, GIGYF2, KLF3, SPTLC3, POU3F3, SLC20A2, IER5, SMC3, SLC6A19, ACIN1, TPM1, SPON2, CXCL14, ABLIM1, AAK1, PNRC2, MAP1LC3B, MTF2, SPP1, PRP4K, ACTB, CA2, BHLHE40, PMAIP1, UBAP2, RBBP6, MARCKS, TLE4, CDKL2, CYP17A1, BLTP1, NOLC1, FOXO3, ITGB8, NRIP1, HLA-A, ANKRD1, LUZP1, IRF2BPL, SKIL, RIF1, PNP, PRODH2, DNAJA4, LSM3, TMT1A, SORD, MYO1C, IQGAP1, AGMAT, CDC42SE2, TUBA1A, AKR1A1, COTL1, HSPA6, MACROD1, NPEPPS, FGA, CKS2, SERPINE2, UBN1, TGFBR3, DCUN1D3, IFIT3, RPA3, GUCY1A1, TKFC, MRO, MRPL13, DSEL, COL4A1, TBC1D4, ALDH1L1, COL27A1, SLC17A3, GPC3, CEMIP2, ADIRF, HNRNPM, SLC22A8, SAT1, HSP90B1, ATF4, RPL22L1, ATP5IF1, PXDC1, FLRT3, RPS26, ALDH4A1, COL18A1, APOC3, RUFY3, TOB2, CYP4F3, UNC5CL, KIF21A, PHACTR4, MAP4, FLNA, WTAP, EIF3G, HELZ, GSTA1, PABPC1, EIF4EBP2, SLC16A9, MRPL18, HNRNPA3, IQGAP2, PSMB9, PIPOX, DYNLL1, UBE2Z, SLC27A2, FLOT1, MACF1, APLP2, PPIA, PERP, N4BP2L2, CCT2, PRRC2B, SNX4, GNG11, TRAF4, AFG3L2, RPL36, SZRD1, SEPTIN11, CTTNBP2, MAP3K1, EML4, SLC38A1, CCDC47, LIF, ELOVL5, CALM1, PRKAR1A, PNRC1, JMJD6, PCK2, FAM162A, TNFRSF19, TMSB4X, ITGB6, RPL18, BCAM, DCP1A, SMARCA4, NEU1, GOLGB1, STAP2, RPS29, PAWR, TRIM28, SAR1B, ANGPTL3, CCNL1, S100A6, NF2, CEBPZ, C3orf85, DERA, SLC7A9, ATP1A1, EIF2AK2, EGR1, HSP90AA1, CYP3A5, CLDN1, XBP1, SRGAP1, BAZ1B, LAPTM4B, SLC20A1, ISG15, H3-3B, PDZK1IP1, FAM151A, TXNDC17, ENO1, SRSF11, MAPT, NDUFAF8, NECTIN2, CRYAB, OSER1, SUCLG2, RBM3, NQO2, SERPING1, TNFSF10, AASS, PARP14, MAP3K12, NIPBL, ACTG1, SLC16A4, SAFB2, METRNL, MCL1, RSF1, JPT1, EID1, PLAU, MGLL, CHID1, KDELR1, NEDD4L, ACTR3, SNX9, ANXA1, RBP1, DGKH, SWI5, C1D, KHK, RPS8, ID4, DYNC1H1, TAP1, ATP5F1C, GAREM1, UCHL1, RPL37, ENTPD5, ABRACL, SYNGR2, VKORC1, ETFB, CALU, SNRPB2, PRPF40A, RPS25, SCAF11, RPL38, PISD, RPL4, FOSB, SMPDL3A, CSNK1D, UGT2A3, CUBN, EMC10, PPP1R1A, SLC2A2, ATP13A3, DCDC2, MAP1LC3A, DSTN, APOE, PIM1, ANKLE2, GCSH, CALM2, PNISR, ZFP36L1, CCN1, AKAP9, VCL, NDUFB2, TES, CD151, MIER1, ZBTB43, GCHFR, RHOBTB3, ESD, DUSP8, SMG1, HNRNPH3, GLIS3, GPT2, SCRN2, RPL39, VIM, ENSA, SLC37A4, VPS37B, EEF1B2, FNIP2, MYH9, SELENOP, TDP2, CYLD, IRF9, EAF2, VAT1, TPRKB, MAPKAPK2, CCDC198, SRSF7, PTPN1, GNL1, ARG2, MX1, HLA-E, ANXA5, YBX1, HNRNPDL, BICDL1, ZNF44, ANKRD17, HDGF, TGIF1, TYMP, TSC22D2, USP34, SERINC2, YPEL2, DHRS4, FLCN, SNRPN, MALT1, SNRNP200, SRSF10, SMDT1, CHD1, RASSF6, PLAAT4, SOD1, LRRFIP2, RCN1, KPNA4, ERH, TENT4B, HDAC7, SRSF3, HTRA1, TUBB2A, RPS3, TMEM230, COX6C, EIF1B, PHLDB2, KRT18, MIF, PNPLA2, MTCH1, PAH, HPGD, CEBPD, SUCO, CD63, DUSP5, RAI14, TMSB10, KMT2A, RPL22, AJUBA, ATF3, AKAP8L, DDX21, RBMX, HSPA9, BKGD, UMOD, NCOR2, LEPROTL1, SAMD4A, ID1, SFPQ, IER3, GSTP1, CDV3, MSRA, LUC7L3, ALPK2, DIAPH1, RPS19, MYH8, BDP1, DAO, DMKN, CPVL, PEPD, NKTR, STAU1, IFI27, ACOT7, RPS19BP1, RRBP1, BRD4, PFKFB2, UBE2S, CRYZ, WHAMM, SERTAD1, CSTB, VCAM1, ARHGDIA, TRIM38, PDXK, HEXB, YY1, GARS1, ATP5F1E, SIGIRR, HUWE1, LGMN, PARD3, TUBB4B, KDM5A, GSPT1, UQCRB, RPL28, CD99, NABP1, EMCN, PARK7, PCBD1, TMEM106B, PPP2R1A, ASRGL1, CRIP2, KLK1, STAT3, PCM1, ZNF106, PKP4, ARID1B, GALNT14, MTIF3, ANXA11, DEK, RNF149, AFF4, SPCS1, BAZ2B, SRI, MAT2B, PSME1, TXN, PIGR, KIFC3, SERPINA1, SEPTIN7, EIF3B, TRIB1, HES4, RAB25, PCYOX1, EGR3, WHR1, JUND, STRADB, SPTBN1, DEDD2, IGF2R, BPTF, DNAJB11, BCL3, STMN1, RSRP1, LRP10, NPR3, CCNI, GNL3, HIBADH, CD74, CLIP1, UQCRQ, ERRFI1, TM4SF1, PABPC4, PAX8, RNPS1, TRA2A, CWC25, TBCA, FRMD4B, ASB15, DECR1, GPAT3, MARK3, PRSS22, SLC25A6, BTG2, DNAJC1, HCFC1R1, PNN, SERTAD2, SDHAF3, SOX9, HLA-DRB1, DNTTIP2, CAPNS1, GK, KANSL1L, RBM23, VCP, ETS2, CLCF1, FUZ, SLC7A7, MARCKSL1, BHMT, CTSV, RND3, SRSF2, PLP2, EEF2, CNKSR3, SLC35D2, UBXN4, GNB2, VGLL4, VEZF1, UGCG, PET100, PKM, MYL6, SDC4, MRPS6, ATP5MC1, TLE3, RIDA, ARL4C, CLK1, NPL, TCIM, HIVEP2, GLIS2, BLOC1S1, TNFAIP3, MAFF, RPS23, EIF5, TM4SF5, AKAP13, DCAF5, CSPP1, MGP, NUFIP2, NDUFS4, ATP5MJ, BTG1, KLF5, SCP2, ACAA1, NR1D2, SLC36A2, NPHS2, SMAD7, TFPI, OPTN, KIF1B, ABHD11, EIF4A2, MRPL20, RBMS1, AMD1, HNRNPA0, SOX4, CREB5, SEMA4D, KHDRBS3, S100A16, EPCAM, UBE2R2, MTARC2, SRGN, FKBP5, CTDNEP1, TPM4, CHCHD1, HBB, LY6E, LYPLAL1, HOMER3, NDUFB6, CLU, ERBB2, CLIC5, ZFP36L2, FAH, LRRFIP1, PPIB, ANXA3, PBLD, ARF4, ENC1, SNX10, HEXA, RNF152, CD59, TSC22D1, KL, TMEM37, SREK1, LMCD1, CXCL3, RAPGEF2, LDHA, LSM6, GEM, SH3BGRL3, B2M, ANXA2, KIF13B, COX7C, ILF3, HSPA8, TJP1, LSR, NFKBID, RAF1, AKR1B1, SPINT2, HMGN3, CHORDC1, CHD2, ZNF24, ADAMTS1, EPB41L1, SQSTM1, CAMTA1, ARHGEF28, KLF9, NPC2, CERK, ATM, SLC5A8, TMEM51, MCCD1, LRRK2, KIAA1191, ARLN, CSNK2A1, MAZ, THBS1, RNF144B, PPP2R3A, UPP1, LSM5, RHOC, UBL5, XPNPEP2, CKB, IRF1, PLEKHA1, EFNA1, HS3ST1, ZNF462, SLC7A8, DDX24, NDUFA1, ACSL1, NR2F2, CFAP68, MINDY2, F13A1, SLC38A2, RHOB, TRIP10, ETF1, PHC2, AK4, IL32, TARS1, ABHD5, GGACT, DBI

Column: CTM2-14-e1651-s009.xlsx-IgAN_vs_Control-Unnamed_1
Genes (1694): UBC, XRCC6, CTSH, DCDC2, ZFAND5, AKAP9, ERRFI1, VCAM1, SDC2, ANK3, GPC3, PTPN14, ZBTB16, AHI1, AASS, MARCKSL1, PPP1R15B, FGB, DHRS4L2, MARVELD3, ATP11A, PKHD1, TLE5, RPL8, GOLGA2, LIMA1, WDR43, EMP1, SMG1, CHD1, HEXA, MTLN, CWC25, CLDN3, ARL6IP5, TOMM5, SMIM19, PRDX6, IGFBP3, DUSP5, FAM53C, RPL30, LPCAT3, MAF, KRTCAP2, CDKL2, RBM26, SERTAD3, MMP7, EPB41L3, MAL, RRAD, KTN1, HSD17B14, DUSP1, TMSB10, IDH1, GPX3, ATF3, ETF1, SAMD4B, RPL36, EIF4G1, ALPK2, MSRA, TYMP, S100A16, MYL6, GON4L, KDSR, KRT7, RAB17, ADIRF, TUBA1B, VCL, LDHA, ERH, CHID1, CRIP2, ANXA11, SCAF11, ACOT7, SMARCA4, CREBRF, PRDX1, KIFC3, SNX10, TOMM7, PARK7, SRSF4, PNISR, MIER1, RPL22L1, BRD2, COBL, PPFIBP1, HBEGF, TFPI2, SAFB2, AHCYL1, CXCL2, OCLN, ATP5MC1, BRAF, SLC30A1, DYNC1H1, ANKRD12, DHX36, CSNK2A1, TBCA, CD83, BGN, KLF15, MRPL57, TOB2, MDM4, LARP1B, ADAM9, LITAF, HNRNPDL, PHLDB2, LRRFIP2, RNF186, BPTF, HIPK2, CTNNAL1, RNF152, USP9Y, GIPC2, POLR2I, EIF5B, UBL5, LUZP1, ACADM, ETS1, HSP90AB1, CTTNBP2NL, FNBP4, PARD6B, NR1H4, SCOC, PTBP1, BNIP3L, TRA2B, ASPA, ARL4C, HECTD1, ASS1, TCIM, LSM6, TST, DPYS, PET100, SUPT5H, H2AC6, PIM1, TARS1, CYB5A, CTSD, SAMD4A, TSC22D1, WHR1, FLOT1, NAP1L1, SLC16A4, EIF1, TP53BP2, SNX30, AGT, NR2F1, MAP1LC3B, COX14, TTC36, DEK, LGALS3BP, SLC7A9, RPS29, RAP2B, APOE, SZRD1, CXCL14, TPM1, RHOB, PLOD2, CDV3, RPS2, BCL2, ETFB, H1-2, NPHS1, UBAP2, DDAH1, GPAT3, RPL29, HUWE1, HMOX1, SGMS2, SRSF7, H1-10, SMARCC1, SLC38A2, TUBB, SPARC, PPP1R10, PARP14, BCAM, SLC35D2, WAC, NTN4, SDC1, ID1, NPHS2, CSNK1A1, VDAC1, LYPLAL1, GSTP1, NDUFA1, RAB11FIP1, IVNS1ABP, ESD, FAH, CSRNP1, PRMT1, ADI1, NUCLEOLIN, BCLAF1, WFDC2, WDR82, RTCA, YY1, ZFP36, DCXR, COTL1, ZNF24, NFKB2, CNKSR3, EIF4A3, ITGB6, PLP2, NMRK1, GSTA2, ADGRG1, CD99, SLC39A8, HSPA1B, VAV3, MVP, BAG3, FUOM, CCL2, CDH6, VEZF1, HBB, CAPNS1, SOCS3, JUNB, FKBP1A, ANK2, ATOX1, RBP4, KPNA4, C6orf62, SRGN, MT1G, GRN, PCK1, TRAF4, JMJD6, SLC6A19, IFI27L2, MGST2, HIVEP2, NFKBIA, TMEM37, HSD17B11, NMT1, SLC6A13, DBI, HPGD, EEF1A1, SLMAP, PPP2R1A, SYNGR2, C19orf53, YBX1, CD74, AFF4, FLNB, BTG1, PLEKHA2, VGLL4, GARS1, HMGN3, B4GALT1, BCL6, PTMA, PHC2, SLC7A8, NARF, TINAGL1, HLA-C, GNL3, PLSCR1, YWHAZ, JAG1, RSRC2, DDX5, MAP4K4, BRD4, BPHL, RPS19, ACBD3, CCT2, PPIB, FOSL1, EVL, NOP56, UGT2B7, SOD2, QPRT, KDM5B, CDC37, SLC5A3, REST, IGFBP7, SEMA5A, AOC1, TMEM123, SAT1, PAWR, SMIM30, ANP32B, DCPH1, EIF2AK3, PDXK, ARID5A, LIF, NDUFA3, NFAT5, PAH, A1CF, TNFRSF19, USP2, FAM162A, BACH1, PPP1R1A, VAT1, CHD3, NOP58, H4C3, POLR2A, KIF5B, MAOB, ANKRD46, MRLN, ENTPD5, ITGA2, KHDRBS1, CSNK2B, CA2, GPBP1, EID1, TPRKB, MAPK6, NR4A1, SUB1, LEPROTL1, TRIB1, EIF2AK2, RBM3, GNG11, WWC1, GUCY1A1, IRF9, CNP, KRT8, YWHAB, ARG2, PAPPA, FOS, SPINT1, TXNRD1, CTSC, RPS27L, FABP1, COX17, KDM2A, TJP1, ITGB1, FDX1, GEM, CALML3, SDCBP, LACTB, ZBTB7A, PSAT1, AVP, SLTM, GLA, MCCD1, ANKRD1, TNFSF10, SRP9, SMPDL3A, EHF, GPATCH8, VCP, RHPN2, FLRT3, CYS1, YTHDC1, DPEP1, EGR3, LAPTM4B, CDC42SE2, C3, BAZ1A, HNRNPH1, ABCB1, CCDC198, ZNF44, VMP1, NFKBIE, CALR, GPR160, SRSF11, ZFP36L2, ELOVL5, TMSB4X, HDAC7, RELB, XRCC5, MGLL, TGFBR3, HADHB, KCNJ15, DSEL, POMP, EEF1B2, KMT2B, KIAA0040, PRKDC, IFI44L, SLC7A13, F13A1, MALT1, S100A13, ACAA1, FAT1, HNRNPM, ZNF22, CREBBP, SPINK1, SDC4, ATP13A3, NEURL3, RND3, BOD1L1, ID4, UBE2R2, CYP27B1, ITGB8, PNRC1, ETS2, TNFRSF10B, MSN, AZGP1, FCGRT, FOSB, TIMM10, EPC1, RAB13, BOK, GMDS, ZNF622, AFP, NRP1, MRO, HNRNPA1, AMOTL2, FLCN, LMCD1, SLC25A6, LAMTOR5, OBSL1, SEMA4D, ID3, ATP5IF1, INAVA, TNFAIP3, JPT1, MAT2B, SELENOM, RBM47, MYCBP2, SMAD7, TULP3, TUBA1C, TMEM50A, DDIT3, BIRC3, AHNAK, CCDC12, SYNE2, TLE3, TRIP11, MT-ND3, ARID4A, MT1X, MRPL20, TRIP10, DIAPH1, PFKP, SWI5, BICC1, TFPI, PPP1CA, PABPC1, SLC25A5, TMEM106B, CIAO2B, XBP1, TPT1, TAGLN, TCF25, CALU, DNAJC7, HHLA2, LRRFIP1, CD2AP, EML4, STK17A, COBLL1, DMKN, COPS9, PIPOX, RPS10, JUP, ARLN, NDUFA5, PNPLA2, HLA-E, FUBP1, RAPGEF2, NECTIN2, KLF5, EP300, RSRP1, EMP3, GDF15, SERPINH1, HSPD1, DHX9, GSTO1, CAPN2, SLC75A1, TAPBP, FBP1, AQP1, RPS26, SIGIRR, GLRX5, BHMT, LATS2, RBPJ, PATJ, SKP1, ATP1B3, ALDH1B1, DUSP8, GGNBP2, SESTD1, SNRK, UPP1, CD59, MKNK2, RNF212B, NTRK2, DSTN, HLA-DPA1, KAT6A, RPS3, PCF11, SLC22A5, ACMSD, RPS23, CHD2, SLC34A3, S100A14, SLC37A4, FARP1, FBXL5, ACSL4, RPS17, ERGIC3, YBX3, LTF, COL4A1, RETREG1, FLNA, RELA, SPCS1, NCOR1, XPNPEP2, SERTAD1, FXYD2, RBBP6, GATAD2A, S100A11, PRODH2, EIF4EBP2, MYEF2, TLN1, MYO9A, PLXNB2, SLC20A1, YME1L1, CFDP1, ATP5F1E, STAT3, ECHDC1, CEBPB, RBM25, MAFG, POLR2K, SLC22A6, CLDN1, ZEB2, HTRA1, RPL4, MT-CO1, NQO2, MIOX, FOXP1, ACSM2A, NDUFS4, DNAJA1, MYH8, REPS2, EPB41L1, NDUFC1, MARK3, DLC1, COL18A1, USP36, SVIL, TAF1D, PSAP, PLAU, PCBP2, VKORC1, TDP2, ALDH1L1, DDC, GADD45B, PTER, UBXN4, DNAJB1, SUCLG1, FNBP1, NUDT16, TUBA1A, RASGEF1B, GTF2H5, RHOBTB3, ARF1, SRI, ISG15, KMT2E, EIF4H, TGIF1, KRT18, ALDH1A1, PPIA, PRPF38B, RB1CC1, RSF1, MYADM, EIF4A2, TRIM28, CBX6, ARPC4, DDR1, IFITM3, STAT1, APP, MAZ, LEPROT, ARIH1, FHL2, PPP1R15A, PHYH, AFG3L2, PARD3, SRRM2, TPM3, RAB32, ALDH4A1, FXR1, LSM5, SINHCAF, FAM133B, TMT1A, RPL39, TTC39B, KMT2C, SLC51B, MT1E, HSPH1, ITPKC, YPEL2, SYNE1, HIF1A, PNN, SPTAN1, MT-CO2, EWSR1, NPL, HKDC1, CLIP1, AFM, HSPA1A, MACC1, EMCN, SLC43A2, CLDN4, RPS8, AKAP13, GALNT14, ZFP36L1, AIF1L, DNAJB6, DCP1A, PFKFB2, TMEM174, GPD1, ZBTB20, SLC16A10, PSME1, LMNA, NRDC, EGFR, NPC2, DDX3X, PHLDA1, PKM, UTRN, PHF3, SPTBN1, CRYAB, ZNF292, COX7B, BLOC1S1, PCSK1N, APOL6, ABRACL, HSP90B1, RAN, THBS1, S100A6, GATM, HLA-DPB1, GPC4, SLIRP, KLF3, USP7, SNX9, SRGAP1, MITF, ZNF462, RBM8A, NDUFB2, SLC17A3, DCTN2, B2M, COX7A2L, TSC22D3, SNRPB, ATP1A1, DGKH, DHRS4, PTPRF, PSMB8, BDH2, DSE, ANXA3, TIMP1, PRRC2B, CYTH2, IER2, DYNC1LI2, KIAA1191, NCOR2, UQCRB, DNAJA4, CLIC5, ANXA5, AAK1, SCP2, LGALS1, MYO1C, SLC5A12, BICDL1, PRDX3, ABL2, COL4A2, CALB1, WDR72, ENO1, DDX3Y, PIGR, WTAP, HELZ, DYNLL2, ITGB3, GPT, CEMIP2, ATRX, SLC25A37, RPL37A, TACSTD2, ATP5MK, UGT2A3, TIMM8B, STRADB, GNG5, SET, ITM2C, RLF, LRRK2, SPINT2, ATXN2, SPON2, KLF6, CSPP1, NRIP1, SRSF2, SDHD, KBTBD2, RRBP1, NDUFB5, SOX9, SCD5, PRDM2, MLEC, TXN, SLC6A18, ARID5B, ZBTB43, MT-ND2, TMEM54, TCEAL9, SNRPN, JAK1, HLA-DRA, SOX4, UBE2S, IFI27, BBLN, CALM2, TNFRSF10D, MT-ND4L, CXCL1, CCDC85B, FAM151A, USP22, ESF1, HADH, SLC25A25, SETD5, ICAM1, RPL27A, CCDC50, ETFA, CD63, IL17RB, SMIM26, SQSTM1, FKBP5, NOX4, BUD31, N4BP2L2, SNRPG, PHF20L1, FKBP4, CYP17A1, MRPL18, ROCK1, HIVEP1, HSP90AA1, DAO, MTDH, SFRP1, HNRNPA0, EZR, DDAH2, ANKRD11, MLLT6, CFL1, CXCL3, RPL22, ACTN1, RACK1, PIGP, UBE2Z, MAP3K12, GCSH, MYC, NDUFA2, BAZ2B, MME, TRA2A, KIF13B, WHAMM, RASSF6, DNAJB4, ACSL1, GSTA1, CFAP68, TSC22D2, NR1D2, MRPS15, TAGLN2, SERPINA1, ALDH2, NFKBIZ, KIDINS220, LTBP3, SERINC2, SREK1, NDUFB3, TRIM24, ATP5PD, CLSTN2, CERK, BSDC1, BNIP3, PODXL, HNRNPC, GNAS, ARHGAP29, SERPING1, RPL7L1, TRIM56, IRF1, MLF1, NFKBID, CAT, EIF3B, PMAIP1, ZYX, CTXN3, MID1IP1, FUS, KAT6B, RPSA, C1D, NASP, SUPT16H, DCUN1D3, NDUFV3, PKP4, PLEKHA1, HNF1B, NDUFAF8, PHACTR4, CPE, FILIP1L, INTS6, HNRNPD, MED13, GSTM3, SLC38A1, ELF3, YTHDF2, GOLGA4, MACROD1, PLK3, CD24, CTTNBP2, PDIA3, SLC2A2, ASPDH, BCL7C, SERPINE2, RPL7, PCSK7, APOM, NCOA7, MT-ND5, CCDC47, DDX21, KLF4, MGP, TXNIP, KIF21A, ZNF326, ATP5PF, HNRNPU, SAFB, EGR1, TES, ARGLU1, SMDT1, BTBD7, SUCLG2, SMCHD1, PSMB9, DIO1, CKB, ITGAV, CD151, HMGA1, TRIM25, ARPC1B, CYP3A5, PCM1, SMIM24, NABP1, SAT2, RBM5, UQCR10, SPTLC3, PPP2R3A, PNP, RAB11FIP3, COX7C, CD109, IQGAP2, ACTR3, AKAP12, HLA-A, G6PC1, SF1, TM4SF5, BDP1, SERTAD2, CISD3, SEPTIN11, BBOX1, COX5B, SLC12A1, DYNLL1, TFCP2L1, CHD4, ATP6V0D1, SPRING1, EMC10, RPL28, RNF19A, UBALD2, HAVCR2, NDUFAB1, SRSF5, SF3B1, SAP18, RPL18, ODC1, GGH, RNF149, CAP1, SH3YL1, RIF1, AK4, ELF1, SAV1, AKAP17A, TFG, TICAM1, ALDH3A2, HEBP2, ACIN1, ASH1L, MPHOSPH8, RHOQ, HSPA9, RPS19BP1, PNRC2, NPC1, EIF3G, TMED9, ASB9, TBC1D4, TUBB2A, GLIS3, SLC27A2, SLC22A8, PTGER3, TKT, MTCH1, SNRNP70, IYD, DERA, MINDY2, MTF2, ACOT13, RAF1, CISD1, P4HB, ARID1A, ACO1, AHCY, CADM1, DEDD2, ZKSCAN1, CLIC1, COL27A1, SPP1, CYP4A22, EFNA1, CLK1, RUFY3, CTDSPL, TMEM51, TP53INP2, OXCT1, UQCRQ, MIDN, OFD1, TUBB4B, HSPA6, GBP1, LDLR, KMT2A, ASRGL1, CYLD, ZFAND2A, NAMPT, VPS37B, CLDN2, MTIF3, ILF3, AEBP1, ANXA1, POLR2L, DDX17, RPS28, SOD1, CWC15, MDK, AGRN, COX6B1, TMF1, CD81, BSG, BKGD, RBPMS, RPL37, NEU1, SLC7A7, CYB5R3, RPL10A, STIP1, SLC5A8, PLG, C3orf85, RAC1, NSD3, MRPL34, SLPI, PPA1, MX1, ARPC2, KL, RAI14, HSPB8, TNRC6B, DYNLT3, SLC13A3, PHGDH, CYBA, FGFR1, HCFC1R1, DDX24, MPLKIP, KANSL1, PBLD, YPEL5, UNC5CL, UBN1, HAGH, B4GALT5, PCBD1, UBE2I, TRIM44, RPL35, MT-CO3, UGCG, ADAMTS1, ANXA4, SLC16A9, RBP5, C7, RIDA, IFIT2, DSP, SLC22A2, CCT5, PDK4, ANXA2, HDGF, ACTB, BHLHE41, GNL1, APOC3, ALB, PCK2, LSR, MYLIP, NPEPPS, EPHA2, FAM177A1, HOMER3, TIFA, AREG, ATP6V0B, SLC44A4, SUCO, CSNK1D, SEC61G, LAMB1, MXD1, RPLP2, BAZ1B, EEA1, IER3, COX7A2, HNMT, MTARC2, ECI2, CNN2, NR2F2, CCN1, PRPF40A, KDM5A, AKAP8L, DNAJB11, PLK2, PDZK1, SCRN2, SF3B6, CITED4, WDFY3, NDUFB4, MAPKAPK2, FGA, EEF2, RBMX, EHHADH, SH3BGRL3, PHLDB1, NKTR, ETFRF1, MOCS2, RNF181, CD164, STAP2, CSTB, PIM3, ASXL1, PRRC2C, UPP2, PXDC1, PRP4K, ENY2, MT-ATP8, RNF144B, ARL5B, CHORDC1, RBMS1, PRKAR1A, FTL, JUN, ACOX1, ARHGDIA, CTSZ, NFIL3, FOXC1, SLC1A5, RYBP, OSER1, PLAAT4, COMT, ALDOB, ETNK2, QDPR, PABPC4, GPT2, UMOD, CRYZ, IQGAP1, AGMAT, TMEM14B, PER2, CLPTM1L, PRSS23, NUAK2, AKR1B1, ANP32E, TSPO, DNAJC1, CMBL, UBE2H, EIF3A, ANKIB1, SFPQ, PLEKHH2, ATP5MF, GALNT11, CDK6, IRF2BPL, SOD3, TNFRSF1A, FOXO3, CX3CL1, BCL3, RNF213, PON2, HS3ST1, ENSA, ANKRD17, BLVRB, JUND, KGD4, GNB2, RAB3IP, GGACT, GNAI2, WEE1, MT-ND6, RAB25, ZNF331, HNRNPA2B1, TKFC, MRPL13, KANSL1L, SDHAF3, ABCC3, NDUFB6, RBP1, ARF4, NIPBL, CHMP5, SNX4, SELENOP, SYNGR1, RPL32, TAF7, ENC1, STMN1, STX3, CLCF1, OS9, TNFAIP2, ITSN2, SORD, DNAJC12, C12orf57, AFDN, STOM, USP34, KDELR1, MARCKS, POU3F3, CPVL, TMEM230, DECR1, MAFF, UBE2L6, SPARCL1, CHCHD1, ANKLE2, ABLIM1, NFE2L2, MRPS6, SNRNP200, MUC1, MIDEAS, GLTPD2, BTG2, TPR, IGFBP2, CXXC5, GSPT1, MACF1, LRP10, IFIT3, PRAP1, TXNDC17, LUC7L3, FGFR2, SLC36A2, S100A2, PFKFB3, FBXO21, ERO1B, NF2, DYNC2I1, SEMA6A, CYP4F3, ATP6V1G1, PSME2, TTC3, TSPAN1, PROM1, ABHD5, ALDH6A1, C11orf96, GPATCH2L, S100A10, DIS3, CLDN7, COXFA4, MT-CYB, RPS25, DPY30, GDA, IFRD1, BHMT2, HLA-B, PDZK1IP1, SLC4A4, KDM6B, EIF4A1, CUBN, PFN1, CHD9NB, SLC20A2, FRMD4B, LPGAT1, MAP2K3, SESN2, LY6E, HSPB1, GLRX, SLC35F5, SAR1B, ABL1, NEDD4L, MSRB2, AHSA1, PLXNB1, AJUBA, SPEN, DMGDH, ECHS1, RCAN1, CCNI, IRX3, PTPN1, LRRC75A, HNRNPA3, OCIAD2, CLU, MAP4, KIF1B, HES1, TOPORS, LGALS2, VIM, YWHAH, S100A4, SERBP1, OXR1, DNPH1, IGF2R, EIF5, ARID1B, H1-0, ARHGEF28, CDH16, SRF, EIF1B, AKIRIN1, ANGPTL3, SF3B2, CTSV, GCHFR, HM13, RBX1, WASF2, SNRPB2, SETD2, ADGRF1, RBM23, UBTF, WSB1, FUZ, CRY2, RPL38, GCC2, LSM3, ACTG1, WWTR1, CRYM, RIPK4, EAF2, ATF4, SRSF3, NPR3, GHITM, G0S2, GNAI3, STAU1, CEBPZ, PDGFA, ATP5F1C, PPP1R14B, MCL1, ASB15, MAP3K1, MRPS33, MAPT, GLYAT, SERPINA6, COX8A, TAP1, DNAJC15, SBNO1, RNASET2, ZC3H12A, JMJD1C, TM4SF1, CYP1B1, IER5, PPP4C, REL, PRSS22, COX6C, HPD, ZNF770, PTTG1IP, NET1, GCNT2, GYPC, ARF6, CEBPD, AGPAT5, CITED2, SLC3A1, RPL21, CDKN1A, CD44, KLF10, ERBB2, HES4, BLTP1, IFITM2, KHK, ZC3H13, METRNL, MET, TENT5A, PHIP, MT-ATP6, AGXT2, PERP, UCHL1, MGAT4B, ZNFX1, ADM, SMARCA5, ZNF106, CDK2AP2, CCNL1, RPA3, GAREM1, GPR137B, KYNU, SERPINB1, SUGCT, VASN, ARHGEF12, EVA1B, HSPA5, RAB3GAP2, OPTN, CDK12, MRPL41, CKS2, HIBADH, TRIM38, PHB1, RCN1, RHOA, PEPD, GLIS2, RERG, TENT4B, H3-3B, MAP1LC3A, PRLR, ARID4B, HSPA8, GOLGB1, GIGYF2, ACAT1, NUFIP2, ARMCX3, TPM4, NDUFB11, APLP2, HNRNPR, ENPEP, NOLC1, ATM, ACADSB, FNIP2, HLA-DRB1, GBF1, MIF, LGMN, TNFRSF12A, KHDRBS3, IFFO2, EIF3D, EIF3J, PAX8, WDR1, ATP5MJ, ACTN4, TCP1, SF3B5, ATP5ME, ANPEP, NDUFB1, CAST, HIBCH, KLK1, CBX4, IL32, NBL1, DCAF5, SON, ABHD11, CA12, SPAG9, SKIL, CHPT1, AUH, RPL23, DST, IFNGR2, CALM1, FNIP1, COX11, EPCAM, KPNB1, MT1H, DPP4, AKR1A1, RHOC, OAT, NFKB1, RBM39, REXO2, GK, ZNF207, CREB5, CHCHD2, AMD1, USP53, MYL9, PISD, HEXB, DNTTIP2, SRSF10, ROMO1, UBE2D3, SEPTIN7, EFHD1, SETX, FOSL2, BHLHE40, KLF9, TNFRSF11B, PPM1G, PCYOX1, RNPS1, SMC3, PVR, MYH9, HNRNPH3, ABCF1, CTDNEP1, CAMTA1, CLDN14, RPS27, MAOA, ZNF655, NDUFS5, SFXN1, TLE4, ATP5MC3
